Paper: PMC3693036
Source: Rummagene, which extracts columns of genes from supplementary tables. Genes are given as human symbols even where the study used another organism, and not in the table's order.

Column: fgene-04-00121.nxml--mRNA_targets
Caption: inflamma-miRs in modulating the proinflammatory response at the cell level is summarized in Table **1**  Cellular inflamma-miRsNFKB1TLRsPDCD4PPARαTLR-8MyD88IRAK1TNFAIP3VCAM-1IRAK-1SMAD4TAB2BCL6SOCS1IKKα, TAB3IKKβTNIP1TLR-4
Genes (11): SMAD4, PDCD4, TLR8, TNIP1, TAB2, NFKB1, SOCS1, BCL6, TLR4, IRAK1, TNFAIP3
